Paper: PMC13748920
Gene lists read by software from the paper's tables and supplementary files (Rummagene). Names were converted to human gene symbols, whatever the organism studied; row order is not kept.

Column: IUB-78-0-s009.pdf-0-Gene
Genes (12): HMBS SPIDR GAPDH BIRC5 CDK7 TOP2A KRAS BACH1 ABCG2 TERF2IP PPP4C ATRX

Column: IUB-78-0-s001.xlsx-Sheet1-Unnamed_2
Genes (352): PSME3 MEAK7 CKAP2L RHNO1 CHMP4C WIPF2 CKS1B CREG2 OLA1 NUF2 INTS13 OSBPL10 FAM177A1 PCGF2 CENPE AP1S1 PTGES3 TMBIM1 TAF7 CLIC3 MET DDX10 JAG1 ADAMTSL5 EIF3C GRHL2 HMGA1 PLEC SLC25A43 LRRC8E NT5E ZNG1B NIF3L1 ITGA6 KIF14 HSD17B12 TRMT5 ANLN RALB CAST CBFB NIP7 YOD1 TMOD3 DTL PKP3 TMC7 OSBPL3 PRMT3 SPTBN2 ARL6IP6 S100A2 TPX2 RAD23A DLGAP5 MALL ITGA3 ANKRD18A CCND1 GRAMD2B SKA3 WDR75 FGD6 TPM3 HARS2 SACK1H ATG12 PIAS3 RASA1 IQANK1 SMARCAL1 TMEM33 YTHDF1 SERPINB5 MST1R KRT19 UNC13D DUSP12 UBE2E3 ZNF121 PXN KIF20A SIM2 HACD2 MBOAT2 S100A16 ASPM RRAS2 PTBP1 CCT6A NOL10 GREB1L LARP1 ANXA2 LPAR5 NEK2 HMMR OCIAD2 MCTS1 FANCL LAMC2 RPE ESRP1 PAWR PTK6 CDCA3 FARSB USP43 EPB41L1 AATF DARS2 ZC3H18 RBM8A UTP4 DNAJC2 ITGB4 INSIG2 TOP2A XRCC5 TONSL LFNG CASP8 TOP1 PLP2 SEC14L2 ORC6 CCT8 UBA6 PPP1R1C MAL2 MMP28 GPRC5A CNIH4 SLC22A3 ORC2 LRRFIP1 APLP2 METTL5 MTIF2 HSPD1 E2F7 SLC2A1 S100A11 RAB10 CGB8 BEAN1 NOP58 TAF1D BRD7 RIOK3 PSMC6 MTX2 TAGLN2 TTC27 TOP6BL ZNF860 C1orf116 CDK7 MAP4K4 U2SURP BZW1 CGB7 ATIC SNW1 GOLGA5 PALS1 S100A10 VPS72 CENPF AP1S3 TP53I3 EFNB2 YWHAZ LAMA3 SMG7 LAMB3 TPI1 BAG5 FERMT1 B3GNT3 FTSJ1 COPS5 IQGAP3 SUPT20H MTX1 ADPRHL1 BMAL2 SCFD1 HPCAL1 INPP4B MIX23 INF2 AHNAK2 ISCA2 NUTF2 VDAC1 CAPN2 KCNK1 HMGA2 APH1A UBE2Q1 CAV2 SNRPE RAD51AP1 PPP1R13L TES PLEKHA5 FLNB CBX3 PRKCI MRPL44 ADSS2 YARS2 XPO1 MRPS35 RALA VN1R1 SPAG5 TFCP2L1 GAPDH KARS1 JUP EIF2B2 LTAP1 IRF6 FAR1 CENPK ZNF207 KCMF1 CCT3 EXOC1 PLEK2 IGSF9 CHRAC1 BTBD10 CCNA2 GART AP2B1 PPARG KLF5 SF3B4 KRT7 NGEF ELMO3 SINHCAF LCLAT1 SATB2 YY1 SMOX ERO1A LRRC1 RUVBL1 POGK RRP15 HSP90AB1 CACYBP KIF18A MISP JRKL ODR4 RCOR1 H2AC6 BAIAP2L1 MNAT1 TNFRSF10A SF3B6 CARD11 PIMREG TYW5 CCNB1 CHEK1 PAICS DARS1 ALS2CL TCERG1 TNS4 SLC4A1AP SMURF1 SPATS2L AP3M2 ARHGAP32 DERA SH2D3A GPR39 LDHA NAB1 B3GNT4 GJB3 ITPR3 DPY19L1 HJURP SSRP1 ABLIM3 ITGA2 ARMC10 TM4SF1 CAPRIN2 MED21 ANO1 EPS8 TUBA4A CD2AP GPD2 ALG8 MYH16 CHML KDM5B CTNNA1 FAM222B ALDH3B1 TMEM182 SDC4 PAFAH1B2 FRMD5 SMYD2 FIP1L1 PRELID3B LIN9 GTF3C3 BUB1 MYO19 ITGB6 CTNND1 PRPF40A ARF6 BCAR3 KRAS FOXL1 RARS1 STAMBP DIAPH1 ZC3H15 METAP1 TOMM20 MROH6 SLC35F2 BLZF1 MGST1 HDGF RBM41 PIP4K2C STYXL1 STEAP3 STX1A CDCP1 UGT8 TUFT1 PERP ASAP2 ATG16L1 FOXM1 CDH1
